Paper: PMC5082909
Gene lists read by software from the paper's tables and supplementary files (Rummagene). Names were converted to human gene symbols, whatever the organism studied; row order is not kept.

Column: pone.0165174.s010.xlsx-S6_table_haloplex_genes-S6_Table_Genes_targeted_by_a_custom_HaloPlex_gene_panel
Caption: or LVNC and five genes from a literature review (panel designed using SureDesign, see **S6 Table**)  Genes targeted by a custom HaloPlex gene panel.(XLSX)  Click here for additional data file
Genes (50): TBX5 MYL2 CRHR2 SLC6A4 TCAP ERBB4 TNNC1 LDB3 TFPI NKX2-5 NOTCH2 FGF10 AKAP12 ZNF578 FZD2 ZNF534 TNNI3 PRDM16 ITGB3 ITGAV COL1A1 BMPR2 MAPK1 AQP1 MEF2C GJC1 MYBPC3 CALCRL SPIDR MYL3 MAPK14 TOB1 TTN TBX2 CORIN MIB1 NFATC1 BMP10 CRHR1 GATA4 ACTC1 PTPRJ TNNT2 SMARCA4 DMAC1 TPM1 MYH7 MYH6 JUP APLNR

Column: pone.0165174.s008.xlsx-S4_table_Sanger_PCR-S4_Table_PCR_conditions_for_Sanger_validations_of_sequence_variants
Caption: variants called in HaloPlex data. For detailed information see Sequencing in S1 Methods and **S4 Table**  PCR conditions for Sanger validations of sequence variants.(XLSX)  Click here for additional data file
Genes (11): JUP TCAP ZNF534 BMPR2 MYH7 TBX5 NKX2-5 CORIN MYH6 TTN SMARCA4

Column: pone.0165174.s007.xlsx-S3_table_CNV_qPCR-Unnamed_3
Caption: calls. None of the 17 CNVs that validated were found in 190 control specimens (**S3 Table**)  TaqMan copy-number assays used for qPCR validation of candidate CNVs.(XLSX)  Click here for additional data file
Genes (22): DMAC1 LMO7 ZNF534 CACNB4 USP7 PDCD11 GPBP1L1 USP53 AKAP12 CARF CALHM1 NOP58 IPO13 FUNDC1 ZNF578 HAPSTR1 SPIDR KDM6A NASP SLC35F1 MBD5 ST3GAL3

Column: pone.0165174.s006.xlsx-S2_table_DECIPHER-Unnamed_1
Caption: “Defect in the atrial septum” and “Abnormality of the heart” in ISCA case nssv578696 (**S2 Table**)  Overlap of candidate CNVs with GWAS loci, DECIPHER and ISCA CNVs.(XLSX)  Click here for additional data file
Genes (12): POLR3H PLAC8 SUPT20H C9 C12orf57 C6 C3 C4A POLR3F MIEN1 CDK5RAP1 C2

Column: pone.0165174.s005.xlsx-S1_table_PhenoViz-Unnamed_1
Caption: validate potentially pathogenic variants called in HaloPlex data. For detailed information see Sequencing in **S1 Methods**  PhenogramViz ranking of candidate CNVs.(XLSX)  Click here for additional data file
Genes (14): C6 C12orf57 C3 POLR3F C9 CDK5RAP1 C4A MIEN1 SUPT20H NUCLEOLIN POLR3G C2 PLAC8 POLR3H
